Paper: PMC6286735
Gene lists read by software from the paper's tables and supplementary files (Rummagene). Names were converted to human gene symbols, whatever the organism studied; row order is not kept.

Column: BMRI2018-3951783.nxml--Proteins
Caption: top 10 proteins of TBI-specific proteins according to the degree are set out in **Table 3**  Top 10 proteins of TBI-specific proteins according to the degreeAPOEAPPGRIN1HTTTNFRSF1AMAPTGRIN2BNTRK1GRIN2AGRIN2D
Genes (10): APOE, TNFRSF1A, MAPT, GRIN2B, GRIN1, NTRK1, APP, HTT, GRIN2D, GRIN2A
